Paper: PMC10926850
Gene lists read by software from the paper's tables and supplementary files (Rummagene). Names were converted to human gene symbols, whatever the organism studied; row order is not kept.

Column: v319.xml-Table_1-Geneticfeature
Genes (38): ANKLE2, ARHGAP11B, ASPM, CACNA1C, CBLN2, CDK5RAP2, CNTNAP2, CPAP, DGCR8, DISC1, DMPK, EPHA7, FGFR1, FMR1, FZD8, IER3IP1, MECP2, NOTCH2NLA, OLIG2, OSTN, PLP1, PLXNA1, PPP1R17, PTEN, RHOA, SHANK3, SRGAP2C, TBC1D3, TCF4, TLR3, TMEM14B, TSC2, TUBA1A, UBE3A, WDR62, WWOX, ZEB2, ZNF558
